Paper: PMC4995342
Source: Rummagene, which extracts columns of genes from supplementary tables. Genes are given as human symbols even where the study used another organism, and not in the table's order.

Column: JND2016-7120753.nxml--Gene
Caption: a p value of <0.001. A representative subset of these results are displayed in **Table 1**  Gene dysregulation by Htt-exon1-GFP (Q103) reduced by INT41: (1 & 3) fold change in gene expression versus control HEK293T adjusted for weighted error (NC = no change). (2) fold change in expression versus Htt-exon1-GFP (Q103) adjusted for weighted error (numbers are relative to nontransfected HEK293T with a value of 1)NRCAMIMMTANXA4PCDH9BNIP3NRP1UBE2E3UBE2J2HSPA1BPDFSPCS1NCSTNCTSDHSP90AA
Genes (13): ANXA4 BNIP3 CTSD HSPA1B IMMT NCSTN NRCAM NRP1 PCDH9 PDF SPCS1 UBE2E3 UBE2J2
